Source: Rummagene, which extracts columns of genes from supplementary tables. Genes are given as human symbols even where the study used another organism, and not in the table's order.

Genes (2188): A2M, AAAS, AARD, ABCA1, ABCB8, ABCC1, ABCC4, ABCD3, ABHD11, ABHD12, ABHD14A, ABHD18, ABHD2, ABHD4, ABL2, ACADS, ACBD4, ACER3, ACKR2, ACOT11, ACOT7, ACOT9, ACP5, ACSL4, ACTR8, ACVR1B, ACVR2B, ADAM12, ADAMTS3, ADARB1, ADCK2, ADGRE2, ADGRE5, ADGRL1, ADI1, ADISSP, ADNP, ADORA3, ADPRH, ADPRM, ADRA2A, ADRB2, ADRM1, AGAP1, AGAP3, AGGF1, AGK, AGPAT2, AGPS, AHCYL1, AHI1, AHNAK2, AHR, AIG1, AIMP1, AIRIM, AK9, AKAP13, AKAP5, AKIP1, AKR1A1, AKR1B1, ALAS1, ALDH1A1, ALDH5A1, ALDH6A1, ALDOC, ALG5, ALKBH2, ALKBH3, ALOX5, ALOX5AP, ALS2, AMBRA1, AMHR2, AMIGO2, AMPD3, ANKDD1B, ANKRD27, ANKRD28, ANKRD40, ANKRD54, ANKRD9, ANO10, ANXA1, ANXA11, ANXA4, ANXA7, AP1S2, AP1S3, AP2M1, AP3S1, AP4S1, APEX2, APOC1, APOL1, APOL4, AQP11, AREG, ARF1, ARFIP1, ARFRP1, ARHGAP18, ARHGAP25, ARHGAP31, ARHGAP6, ARHGDIB, ARHGEF12, ARHGEF40, ARHGEF6, ARHGEF9, ARID1B, ARID5A, ARL1, ARL10, ARL2, ARL6IP5, ARL8B, ARMC5, ARMC7, ARMCX3, ARMCX4, ARMH1, ARMH3, ARRDC5, ARSD, ARSK, ARV1, ASAH1, ASB1, ASB3, ASCC1, ASIC4, ASL, ASRGL1, ASXL2, ATF7, ATG10, ATG4C, ATG4D, ATG9B, ATN1, ATOSB, ATP1A4, ATP1B1, ATP1B3, ATP2A2, ATP5F1B, ATP5F1C, ATP5F1D, ATP5MC1, ATP5PB, ATP6AP1, ATP6V0A1, ATP6V0A2, ATP6V1E1, ATP6V1F, ATP8B1, ATP8B4, ATRAID, ATRIP, ATXN1, ATXN10, AUH, B3GALT6, B3GNT5, B9D2, BACE2, BACH1, BAG1, BAG4, BAMBI, BATF, BATF3, BBIP1, BCAR3, BCKDK, BCL11A, BCL2, BCL2L1, BCL9, BCOR, BDH2, BEGAIN, BET1L, BEX3, BEX4, BHLHE40, BIRC3, BIRC6, BLTP2, BLVRA, BMP1, BMP2K, BMP7, BMPR1A, BNC2, BNIP3L, BOLA1, BORCS6, BPNT1, BRD3, BRF1, BRIX1, BSDC1, BSPRY, BST2, BTBD10, BTBD19, BTG2, BTG3, BTK, BTN2A2, BTRC, BZW2, C15orf61, C16orf54, C17orf113, C17orf58, C21orf91, C2orf69, C3AR1, C8orf82, C9orf85, CABP4, CACNA1H, CACNA2D1, CAD, CADPS, CALM2, CALM3, CALU, CAMK1, CAMK2G, CAMK2N1, CAMKK1, CAMLG, CAMSAP1, CAMTA1, CANX, CAPG, CAPN15, CAPNS1, CARD6, CARHSP1, CARMIL1, CASP6, CASQ1, CAST, CATSPER1, CATSPER2, CATSPERG, CAVIN1, CAVIN2, CBFA2T3, CBX5, CBX7, CBY1, CCDC12, CCDC14, CCDC159, CCDC174, CCDC200, CCDC22, CCDC30, CCDC40, CCDC47, CCDC59, CCDC60, CCDC68, CCDC71L, CCDC88A, CCDC9, CCDC92, CCL2, CCL28, CCNB1IP1, CCND1, CCNH, CCNI, CCNQ, CCNT1, CCT2, CCT3, CCT4, CD22, CD274, CD276, CD300A, CD300C, CD300LF, CD33, CD38, CD44, CD58, CD59, CD63, CD69, CD81, CD82, CD83, CD84, CD9, CDC26, CDC42BPA, CDC42EP3, CDC73, CDCP1, CDK15, CDK2, CDK2AP1, CDK4, CDK5RAP3, CDKN1A, CDKN2A, CDKN2AIP, CDV3, CELSR2, CEP131, CEP19, CEP85, CERS2, CERS4, CERT1, CETN2, CFAP251, CFAP36, CFAP46, CFAP68, CFDP1, CHAMP1, CHD7, CHKA, CHLSN, CHMP3, CHMP4B, CHN2, CHP1, CHPT1, CHSY1, CIAO2B, CILK1, CKAP5, CLASP1, CLCN3, CLIC4, CLIP2, CLN5, CLN6, CLNK, CLTA, CLTB, CLTC, CLU, CLYBL, CMA1, CMAS, CMC2, CMSS1, CMTM3, CMTM7, CNBP, CNIH1, CNNM4, CNOT9, CNPY4, CNRIP1, CNST, CNTLN, CNTROB, COA4, COA5, COBL, COBLL1, COG6, COL13A1, COL18A1, COL9A2, COMT, COPB2, COPRS, COPS4, COPS6, COPZ2, COQ5, CORO1B, COX15, COX17, COX18, COX7A1, COXFA4, CPA3, CPB1, CPEB4, CPLANE1, CPM, CPNE5, CPQ, CPSF2, CRBN, CREB3, CREB3L2, CREB3L4, CREG1, CREM, CRISPLD1, CRK, CROCC, CRTAP, CRYL1, CSF1, CSF2RB, CSNK1A1, CSPP1, CSRNP2, CSTPP1, CTNNA1, CTNNBL1, CTNS, CTPS2, CTR9, CTSB, CTSD, CTSG, CTSZ, CTTNBP2, CTTNBP2NL, CXCL16, CYB561, CYB561D2, CYB5A, CYB5R1, CYB5R3, CYC1, CYCS, CYP2R1, CYP51A1, CYP7B1, CYSRT1, CYSTM1, CYTH3, CZIB, DAAM1, DAD1, DAPK3, DAPL1, DCAF10, DCAF15, DCAF5, DCAF7, DCAKD, DCBLD2, DCLK2, DCP1A, DCPS, DCTN2, DCTN5, DCTN6, DCTPP1, DCUN1D1, DDIT3, DDRGK1, DDX1, DDX28, DDX41, DDX49, DDX59, DENND10, DENND1A, DENND1B, DENND4C, DEPDC5, DEPTOR, DERA, DESI2, DFFA, DGCR6, DHRS4L2, DHRS9, DHTKD1, DHX33, DIP2C, DIS3, DLC1, DMD, DMXL1, DNAAF2, DNAAF9, DNAI2, DNAJA1, DNAJC1, DNAJC13, DNAJC17, DNAJC19, DNAJC21, DNAJC3, DNAJC4, DNAJC7, DNAJC9, DOCK6, DOK1, DPM2, DPY19L1, DPY19L2, DPY30, DPYSL2, DRAM1, DRAP1, DRC8, DRG1, DRG2, DROSHA, DST, DSTN, DSTYK, DTNBP1, DTWD1, DTX1, DUS1L, DUS3L, DUSP1, DUSP10, DUSP12, DUSP3, DUSP6, DVL2, DVL3, DYNC1I2, DYNC1LI2, DYNC2LI1, DYNLL1, DYNLRB1, DYNLT1, DYNLT3, DYNLT5, EAF1, EBNA1BP2, EBPL, ECHDC2, ECHS1, ECM1, EDARADD, EDEM2, EDEM3, EDNRB, EEA1, EEF1A1, EEIG2, EFCAB14, EFL1, EGFL7, EGR1, EGR3, EHD1, EHD4, EID1, EIF1AX, EIF1AY, EIF2B2, EIF2D, EIF2S2, EIF3C, EIF3D, EIF4A1, EIF4A3, EIF4B, EIF4EBP1, EIF5, EIF5AL1, EIF6, ELAVL1, ELF1, ELF4, ELL2, ELMO1, ELOC, ELOF1, ELOVL1, ELOVL7, EMC10, EMC4, EMG1, EMID1, EMILIN1, EMILIN2, EML2, EMSY, ENC1, ENDOD1, ENGASE, ENO2, ENPP2, ENPP3, ENPP4, ENSA, EPAS1, EPB41L1, EPB41L2, EPG5, EPM2AIP1, EPOR, EPRS1, ERCC1, ERF, ERG, ERGIC3, ERI3, ERVFRD-1, ESD, ESF1, ESR2, ETFRF1, ETV3, EVA1B, EVA1C, EVPL, EXO5, EXOC5, EXOC6B, EXOSC3, EXOSC4, EXOSC8, EXT1, EYA3, F8A1, FADS1, FADS2, FADS3, FAH, FAHD2A, FAIM, FAM110A, FAM110B, FAM162A, FAM174A, FAM199X, FAM20B, FAM20C, FAM222B, FAM50A, FANCC, FAR2, FARP2, FARS2, FARSA, FAT1, FBLN2, FBP1, FBRSL1, FBXL12, FBXL15, FBXL18, FBXO22, FBXO25, FBXO3, FCER1A, FCER1G, FCF1, FDX1, FDXR, FECH, FEM1A, FEM1B, FEM1C, FER, FERMT1, FERMT2, FGGY, FHL1, FHL3, FIBP, FIS1, FKBP2, FLCN, FLNB, FLVCR1, FLYWCH1, FLYWCH2, FMC1, FMN1, FMNL2, FMNL3, FOS, FOSB, FOSL1, FOSL2, FOXI2, FOXO3, FOXP1, FREM1, FRS2, FSD1L, FSIP1, FTCDNL1, FTH1, FTSJ3, FUCA2, FUOM, FUS, FUZ, FXR1, FXR2, FXYD5, GAB3, GABPB1, GADD45A, GADD45B, GALC, GALNT3, GALNT6, GAMT, GART, GAS7, GATA1, GATA2, GATD1, GATD3, GBE1, GBGT1, GCNT4, GCSAML, GDF11, GEMIN8, GFM1, GFRA3, GGT1, GGTA1, GHDC, GHITM, GIMAP2, GINM1, GK, GLA, GLMP, GLOD5, GLRX2, GLT8D1, GLUL, GM2A, GMEB1, GMPR, GMPS, GNA15, GNAI1, GNAQ, GNB1L, GNE, GNL3, GNPTAB, GOLGA2, GOLGA7, GOLIM4, GOLPH3L, GOT1, GPAT3, GPATCH2, GPATCH2L, GPATCH3, GPD1L, GPKOW, GPN2, GPR137B, GPR143, GPR153, GPR34, GPR35, GPR65, GPR85, GPX1, GPX4, GPX7, GRAP2, GRHPR, GRWD1, GSE1, GSK3B, GSN, GSTM1, GSTM3, GSTM4, GSTO1, GSTT1, GTF2B, GTF2F2, GTF2IRD2, GTF2IRD2B, GTPBP4, GTPBP8, GUSB, GXYLT1, H1-0, H3-3B, H6PD, HAAO, HACD1, HACD3, HACL1, HADH, HADHA, HAGH, HAMP, HAT1, HAUS1, HAVCR2, HAX1, HBS1L, HCCS, HCFC1, HDAC2, HDAC4, HDAC7, HDC, HDGFL2, HDHD3, HDLBP, HEBP1, HEG1, HELQ, HEXIM1, HFE, HIGD1A, HINFP, HIPK2, HK2, HLTF, HMBOX1, HMGCS1, HMGN5, HMGXB4, HNRNPA0, HNRNPA2B1, HNRNPH1, HOMER2, HOMER3, HOXB2, HOXB3, HOXB4, HOXB6, HP1BP3, HPCAL1, HPGD, HPGDS, HPRT1, HS2ST1, HS3ST1, HS6ST1, HSBP1L1, HSD17B12, HSD17B4, HSD17B7, HSDL2, HSP90AA1, HSP90AB1, HSPA5, HSPB1, HSPD1, HSPG2, HTATSF1, ICAM1, ICAM5, ID2, IDH3G, IDI1, IDNK, IDS, IER5, IFFO2, IFIT1, IFNGR2, IFT122, IFT81, IGBP1, IGFLR1, IKBIP, IL11RA, IL17RB, IL18, IL18R1, IL1RAPL1, IL2RA, IL33R, IL4R, IL5RA, ILF2, IMPA1, IMPACT, ING2, INKA1, INO80C, INPP1, INSIG2, INSR, INTS15, INTS6, IPO11, IPO7, IQCN, IRF2BP1, IRF2BP2, IRF3, IRGQ, ISCA2, ISOC2, ISYNA1, ITGA3, ITGA9, ITGAE, ITGAV, ITGB1BP1, ITM2A, ITM2B, ITM2C, ITPR1, IVD, JADE2, JMJD4, JOSD2, JPH4, JUN, JUND, KANK2, KANSL2, KANSL3, KAT6A, KAT8, KCNE3, KCNH2, KCNJ5, KCNK6, KCNMB1, KCNMB3, KCNQ1, KCTD15, KCTD6, KDM1A, KDM3B, KDM5C, KDM6B, KHDRBS1, KHDRBS3, KHSRP, KIAA1328, KIAA1549, KIAA1586, KIAA2013, KIDINS220, KIF13B, KIF16B, KIF3A, KIF9, KIFC3, KIN, KIT, KLC4, KLF6, KLHDC10, KLHDC8B, KLHL12, KLHL28, KLHL36, KLHL6, KLRG1, KREMEN1, KRT1, KRT19, LACTB, LAGE3, LAIR1, LAMTOR3, LAPTM4A, LAPTM4B, LAT, LAT2, LAX1, LDHB, LDLR, LDLRAD3, LDOC1, LEKR1, LEO1, LGALS1, LGALS3, LGALS8, LHPP, LIF, LIMS1, LIN7C, LMNA, LMNB1, LMO4, LOC102724594, LPAR5, LPCAT2, LRCH1, LRIG2, LRMDA, LRP4, LRPAP1, LRRC23, LRRC57, LRRC75B, LRRC8A, LRRCC1, LRRFIP2, LSG1, LSM4, LSR, LTC4S, LUC7L2, LUZP1, LXN, LY75, LYL1, LYPLA1, LYRM4, LYRM9, MACIR, MAD2L1BP, MAFF, MAFG, MAGED2, MAGEH1, MAGI3, MAGOH, MAIP1, MAK, MAML3, MANBAL, MANF, MAOB, MAP1A, MAP1LC3A, MAP4K4, MAP4K5, MAP7D3, MAPK12, MAPK6, MAPK8, MAPRE3, MARCHF2, MARCHF3, MARCHF5, MAST4, MBD3, MBD6, MBOAT7, MCC, MCRIP2, MCTP1, MCTP2, MCTS1, MDM2, MED19, MED24, MED7, MEI1, MEIS2, MELTF, METRN, METTL1, METTL16, MFAP1, MFSD2B, MGME1, MICOS10, MICU3, MIDEAS, MIEN1, MIER1, MIIP, MILR1, MITF, MLH3, MLPH, MLYCD, MMUT, MOB3C, MOBP, MORF4L1, MORF4L2, MORN1, MPC1, MPG, MPLKIP, MPP1, MPST, MPV17, MPV17L, MRAS, MRE11, MRFAP1, MRM3, MROH7, MRPL14, MRPL15, MRPL18, MRPL2, MRPL23, MRPL24, MRPL3, MRPL32, MRPL37, MRPL39, MRPL41, MRPL42, MRPL50, MRPL51, MRPL52, MRPL54, MRPS17, MRPS2, MRPS22, MRPS23, MRPS28, MRTO4, MS4A2, MSH6, MSRB2, MSRB3, MSS51, MT-ATP6, MT-ATP8, MT-CO1, MT-CO2, MT-CYB, MT-ND1, MT-ND2, MT-ND3, MT-ND4, MT-ND4L, MT-ND5, MT-ND6, MTCL1, MTCL2, MTF2, MTFR1L, MTHFD1, MTHFD2, MTLN, MTMR10, MTPAP, MTR, MTRES1, MTRF1L, MTSS1, MTURN, MTX2, MVB12B, MXD4, MYADM, MYB, MYDGF, MYH10, MYO10, MYO15A, MYO15B, MYO16, MYO1D, MYO5C, MZF1, NAA10, NAA30, NAA80, NAB2, NABP1, NAP1L1, NAP1L4, NAT9, NAV1, NBAS, NBDY, NBEA, NBPF1, NBPF10, NBPF14, NBPF20, NCAPH2, NCKAP1, NCKAP5L, NCOR2, NCS1, NDFIP2, NDRG1, NDRG2, NDST2, NDUFA8, NDUFAF3, NDUFAF4, NDUFAF6, NDUFAF8, NDUFB1, NDUFB10, NDUFB4, NDUFB5, NDUFB6, NDUFS3, NDUFS7, NDUFV1, NEB, NEK2, NEK6, NENF, NF2, NFATC1, NFE2, NFE2L2, NFE2L3, NFIA, NFKB1, NFKB2, NFKBIA, NFKBID, NFKBIZ, NHP2, NHSL3, NIBAN2, NIPAL3, NIPSNAP3A, NKAPD1, NKD1, NLE1, NLRX1, NME4, NME6, NME8, NMT2, NNT, NOAZFP, NOB1, NOCT, NOL7, NOP14, NOP16, NOPCHAP1, NOXA1, NPC2, NPHP3, NPIPB11, NPRL3, NR4A1, NR4A2, NR4A3, NRCAM, NRDE2, NREP, NRIP1, NRIP3, NRP1, NRP2, NSA2, NSMCE1, NSUN4, NSUN5, NT5DC2, NT5M, NTAQ1, NTM, NTRK1, NUBP1, NUCKS1, NUCLEOLIN, NUDC, NUDCD2, NUDT14, NUDT16, NUDT19, NXPE3, OAF, OAT, OAZ2, OGFOD1, OPA1, OR2A4, OSBPL8, OSGEP, OSGIN2, OSTF1, OTUD7B, OXR1, P2RX1, P2RY14, PAAF1, PAFAH1B2, PAFAH1B3, PAFAH2, PAG1, PAIP1, PALLD, PALM2AKAP2, PANK2, PAPSS2, PAQR3, PAQR5, PAQR7, PARP4, PARVB, PATL1, PATZ1, PBDC1, PBX1, PBX3, PCBD1, PCBD2, PCMT1, PCNX4, PCTP, PCYOX1, PDCD10, PDCD7, PDE3A, PDE3B, PDE4A, PDE5A, PDE7B, PDE8A, PDGFA, PDIA3, PDPK1, PDRG1, PEBP1, PELI3, PEMT, PEPD, PER1, PER3, PEX13, PFAS, PFDN2, PGAM1, PGAP4, PGBD1, PGBD5, PGLS, PGP, PGPEP1, PHF14, PHF19, PHF20, PHF5A, PHF6, PHPT1, PHYH, PIGA, PIK3C2B, PIK3CA, PIK3CB, PIK3R4, PIK3R6, PITPNM3, PKD1, PKIG, PKP4, PLA2G15, PLA2G2C, PLA2G4A, PLAGL1, PLAT, PLAU, PLAUR, PLCL1, PLD1, PLD3, PLEC, PLEKHA3, PLEKHA5, PLEKHB2, PLEKHG4, PLGRKT, PLIN2, PLIN3, PLK3, PLPP1, PLXNA4, PLXND1, PMEPA1, PML, PMM1, PMP22, PMPCB, PMVK, PNMT, POFUT1, POLR1F, POLR2K, POLR3D, POMP, PON2, POP1, POPDC2, PPARD, PPIL1, PPM1A, PPM1H, PPP1CB, PPP1R14B, PPP1R15A, PPP1R26, PPP1R37, PPP1R7, PPP1R8, PPP2CB, PPP3CA, PPP4R2, PPRC1, PRADC1, PRDX1, PRDX3, PRDX4, PRDX5, PRDX6, PRELID2, PRKAG1, PRKAR1B, PRKCA, PRKCE, PRKD3, PRKRA, PRKX, PRMT1, PRNP, PROCR, PROS1, PRPS2, PRPSAP2, PRR7, PRSS12, PRUNE1, PRXL2A, PRXL2C, PSD, PSEN2, PSMA3, PSMA4, PSMB1, PSMB4, PSMB7, PSMC1, PSMC2, PSMC3, PSMD1, PSMD12, PSMD14, PSMD4, PSMG1, PTAFR, PTGER3, PTGR3, PTGS1, PTGS2, PTK2, PTK6, PTMA, PTPN6, PTPN7, PTPRB, PTPRN2, PTRH2, PUF60, PUM2, PURA, PZP, QDPR, QPCT, QPCTL, QTRT1, RAB11A, RAB20, RAB27B, RAB2A, RAB2B, RAB32, RAB33A, RAB34, RAB37, RAB38, RAB3D, RAB44, RAB5A, RABL3, RABL6, RAC2, RAD18, RAD21, RAD23B, RAD54L2, RAD9A, RAI1, RALB, RAMAC, RAMACL, RAP1GDS1, RAP2A, RAPGEF2, RARRES1, RASAL2, RASGEF1B, RASGRP4, RBBP8, RBFA, RBKS, RBM42, RBM43, RBM4B, RBM8A, RBMS2, RBMX, RBMX2, RBMXL1, RCC1L, RD3, RDH11, RDX, RECQL5, REL, RELB, RENBP, RERE, RETREG3, RETSAT, REV3L, REXO5, RFC1, RFNG, RFX1, RFX2, RFX5, RGPD8, RGS1, RGS10, RGS12, RGS13, RGS16, RGS2, RGS3, RHBDD2, RHEX, RHOBTB3, RHOG, RHOH, RIC1, RIN3, RIOK1, RIPOR3, RMDN2, RMDN3, RMND5B, RNASEH2C, RNF115, RNF130, RNF135, RNF144A, RNF181, RNH1, ROMO1, RPAP2, RPF1, RPGR, RPL23, RPL24, RPL36AL, RPL37A, RPL7, RPL7A, RPL7L1, RPL9, RPP14, RPP38, RPS25, RPS28, RPS6KA2, RPS6KA3, RPS6KA5, RPSA2, RPUSD3, RRAGA, RRAGC, RRBP1, RRM2B, RRP15, RSAD2, RSBN1, RSRC2, RTL10, RTL5, RTL8C, RUSC2, RUVBL1, RUVBL2, RWDD2B, RWDD4, RYR1, RYR3, S100A6, SAMD4A, SAMSN1, SAP18, SAR1B, SART3, SBDS, SCAMP2, SCAMP4, SCCPDH, SCFD2, SCIN, SCO1, SCRN2, SCUBE3, SDC3, SDCBP, SDCCAG8, SDHAF4, SDSL, SEC14L2, SEC14L6, SEC22B, SEC22C, SEC63, SECISBP2, SELENOK, SELENOM, SELENON, SELENOW, SEMA6D, SEMA7A, SENP2, SEPHS2, SEPTIN11, SERINC3, SERP2, SERPINB1, SERPINB6, SERTAD3, SET, SETD5, SETD9, SF3B6, SFT2D1, SFTPD, SFXN3, SFXN4, SGK1, SH2B1, SH2B3, SH3GLB2, SH3PXD2A, SHARPIN, SIGLEC10, SIGLEC12, SIGLEC6, SIGLEC8, SIL1, SIN3A, SIRT3, SKIC8, SKIL, SLC10A3, SLC11A2, SLC12A8, SLC16A3, SLC16A5, SLC17A5, SLC18A2, SLC1A5, SLC22A17, SLC24A3, SLC25A1, SLC25A11, SLC25A29, SLC25A3, SLC25A33, SLC25A38, SLC25A43, SLC26A2, SLC27A2, SLC29A1, SLC30A5, SLC35A2, SLC35B1, SLC35B3, SLC35D1, SLC35D2, SLC35F2, SLC35F6, SLC38A10, SLC39A10, SLC39A11, SLC39A3, SLC41A1, SLC43A3, SLC44A1, SLC45A3, SLC48A1, SLC4A2, SLC4A8, SLC60A2, SLC66A2, SLC67A1, SLC75A1, SLC7A1, SLC7A5, SLC7A8, SLC8A3, SLC9A1, SLC9A8, SLC9D1, SLCO2B1, SLCO3A1, SMAD7, SMARCAD1, SMARCC1, SMARCD2, SMC4, SMG5, SMIM1, SMIM19, SMIM29, SMIM3, SMPDL3A, SMYD3, SNAPC1, SNAPC2, SNRNP48, SNRPE, SNRPN, SNU13, SNW1, SNX12, SNX14, SNX29, SNX5, SOCS1, SOCS2, SOCS4, SOCS6, SORBS1, SORBS3, SORT1, SOX13, SOX4, SPAG1, SPAG16, SPAG7, SPARC, SPART, SPAST, SPATA13, SPATA20, SPATA6, SPATS2L, SPCS1, SPDYE21, SPDYE2B, SPDYE5, SPECC1, SPINT2, SPIRE1, SPOP, SPRED1, SPRED2, SPRY1, SPRY2, SPRYD7, SPSB1, SPTB, SPTSSA, SQSTM1, SRGN, SRP14, SRP72, SRPRB, SRRD, SSBP1, SSR4, SSRP1, ST13, ST14, ST3GAL3, ST3GAL4, ST7, ST7L, ST8SIA1, ST8SIA6, STAC3, STAP1, STARD10, STIM2, STIP1, STK32C, STMN1, STOML2, STRIP2, STRN, STX1A, STX3, STX5, STXBP1, STXBP5, STXBP6, SUCLA2, SUFU, SULT1A1, SUMF1, SUMF2, SUMO2, SUOX, SUPT16H, SUPT3H, SUPT5H, SUSD1, SVOPL, SWAP70, SYAP1, SYCP3, SYF2, SYNCRIP, SYNGR2, SYNJ2, SYNJ2BP, SYTL2, SYTL3, TACC1, TACO1, TADA2B, TAF13, TAGLN2, TAL1, TANC1, TAOK3, TARS2, TATDN1, TAX1BP3, TBC1D14, TBC1D23, TBC1D24, TBC1D2B, TBC1D7, TBCB, TBK1, TBL3, TBX1, TBXAS1, TCEAL1, TCEAL3, TCEAL4, TCN2, TDRD3, TEC, TENT5A, TERF2, TESC, TESPA1, TEX2, TEX261, TEX30, TFB1M, TFDP2, TFG, TGFB1I1, TGFBRAP1, TGIF1, TGIF2, THAP4, THG1L, THNSL2, THOC5, THRAP3, THTPA, THUMPD1, THUMPD3, THYN1, TIAM2, TIE1, TIMM17B, TIMM23, TIMM50, TIMP1, TIMP3, TINAGL1, TINCR, TIPARP, TIPE1, TLDC2, TLE3, TM2D3, TM6SF1, TM7SF2, TMCO4, TMED10, TMEFF2, TMEM106A, TMEM107, TMEM108, TMEM11, TMEM115, TMEM134, TMEM140, TMEM141, TMEM147, TMEM14A, TMEM150C, TMEM154, TMEM160, TMEM168, TMEM176A, TMEM176B, TMEM184C, TMEM185B, TMEM216, TMEM218, TMEM219, TMEM220, TMEM223, TMEM233, TMEM242, TMEM255B, TMEM266, TMEM273, TMEM44, TMEM53, TMEM60, TMEM67, TMEM70, TMEM87A, TMOD1, TMOD3, TNFAIP1, TNFAIP3, TNFAIP8, TNFRSF10D, TNFRSF12A, TNFRSF21, TNFRSF4, TNFRSF9, TNFSF10, TNFSF12, TNIK, TNPO1, TNPO2, TNRC18, TNS1, TOB2, TOE1, TOGARAM1, TOMM22, TOMM34, TOMM40, TOPBP1, TOR1AIP2, TOR4A, TP53BP1, TP53I3, TP53RK, TPCN1, TPGS1, TPI1, TPM1, TPSAB1, TPSB2, TPSD1, TPSG1, TPST2, TRAF1, TRAF3IP2, TRAPPC2B, TRAPPC3, TRIM24, TRIM47, TRIM52, TRIM63, TRIO, TRIP10, TRIP11, TRIT1, TRMT10B, TRMT10C, TRMT6, TRNT1, TRPV2, TRUB2, TSC22D1, TSC22D3, TSEN54, TSFM, TSG101, TSKU, TSPAN31, TSPAN4, TSPAN7, TSPO, TSPYL1, TSPYL2, TSR2, TSTD2, TTC21B, TTC28, TTC39B, TTC7B, TTI1, TTPAL, TTYH2, TUBA1A, TUBA1B, TUBA1C, TUBB4B, TUBB6, TUG1, TUSC1, TXLNA, TXNDC15, TXNL1, TXNL4A, TYW5, U2AF1L4, UBA5, UBB, UBE2D2, UBE2D4, UBE2M, UBR3, UBR5, UBXN10, UBXN8, UCKL1, UGGT2, UHRF1, ULK4, UMPS, UNC50, UNC5B, UNK, UPF3A, UQCC5, UQCC6, URI1, USP11, USP22, USP47, USP48, USP5, USP53, USP54, UTP23, UTP25, UTP3, UTS2, VAC14, VAMP8, VAPA, VAT1, VAV1, VCF2, VDAC1, VDAC2, VEGFA, VEGFB, VGLL4, VIM, VIPAS39, VMA22, VMP1, VPS25, VPS33B, VPS37B, VPS41, VRK2, VWA5A, VWC2, WASHC1, WASHC2C, WASHC3, WBP11, WBP1L, WDR13, WDR35, WDR41, WDR45, WDR7, WDR73, WDR91, WNK3, WSB2, WWC2, WWOX, WWTR1, XPNPEP3, XXYLT1, YAE1, YARS1, YBX1, YES1, YIPF2, YIPF6, YJU2, YKT6, YWHAG, YY1, ZBTB20, ZBTB32, ZBTB33, ZBTB37, ZBTB47, ZC3H13, ZC3H7B, ZC3HAV1L, ZCCHC17, ZCRB1, ZDHHC4, ZDHHC5, ZDHHC9, ZFAND2A, ZFP36, ZFX, ZFYVE1, ZFYVE27, ZFYVE28, ZFYVE9, ZMAT1, ZMAT3, ZMIZ1, ZMYM3, ZMYM4, ZMYND10, ZNF134, ZNF154, ZNF175, ZNF2, ZNF236, ZNF275, ZNF282, ZNF286A, ZNF316, ZNF322, ZNF333, ZNF350, ZNF354B, ZNF358, ZNF37A, ZNF383, ZNF395, ZNF397, ZNF410, ZNF415, ZNF428, ZNF43, ZNF439, ZNF440, ZNF445, ZNF462, ZNF500, ZNF518B, ZNF521, ZNF549, ZNF550, ZNF551, ZNF552, ZNF561, ZNF562, ZNF566, ZNF568, ZNF573, ZNF580, ZNF585B, ZNF595, ZNF618, ZNF621, ZNF622, ZNF629, ZNF644, ZNF646, ZNF678, ZNF680, ZNF69, ZNF704, ZNF738, ZNF768, ZNF785, ZNF787, ZNF799, ZNF830, ZNF844, ZNF91, ZNF92, ZNHIT1, ZNRD2, ZNRF1, ZSCAN18, ZSWIM7, ZYG11B
Column: NIHMS1624031-supplement-1624031_Supp_Tab4.xlsx-Cluster_44_SS2-Basophil_Mast_1
Caption: SCN7A and glutamate receptor GRIA1 suggest alveolar fibroblasts are excitable cells with glutamatergic input (**Supplementary Table 4**)

Genes (485): ABCA1, ABHD17B, ACOT7, ACSL4, ACVR1B, ADAM12, ADRB2, AGPS, AHR, ALDH1A1, ALG13, ALOX5, ALS2, ANKRD28, ANKRD37, ANKRD9, ANXA1, ANXA11, ANXA4, ANXA7, AP1S3, AP2M1, AP3S1, AREG, ARHGAP18, ARHGAP29, ARHGDIB, ARHGEF6, ARL2, ARMCX3, ASAH1, ASRGL1, ATG12, ATP6V0A2, B4GALT5, BABAM2, BACE2, BATF, BCAS2, BCL2A1, BCL3, BEX4, BHLHE40, BIRC3, BMP2K, BNIP3L, BTG2, BTG3, BTK, BTN2A2, BZW1, C12orf57, C17orf107, C21orf91, CALB2, CAMLG, CAPG, CATSPER1, CAVIN1, CAVIN2, CCL2, CCL4L1, CCNH, CD22, CD33, CD44, CD63, CD69, CD82, CD83, CD9, CDC42EP3, CDCA7L, CDK15, CDKN1A, CFAP36, CHMP1B, CHPT1, CKLF, CLCN3, CLIC1, CLU, CNRIP1, COL13A1, COL18A1, COL9A2, COX17, COX7A1, COXFA4, CPA3, CPEB4, CPM, CRBN, CREM, CRLF2, CSDE1, CSF1, CSF2RB, CSRNP1, CSTPP1, CTNNB1, CTNNBL1, CTR9, CTSG, CYCS, CYSLTR1, CYSTM1, DAD1, DBI, DDAH2, DDIT4, DDX27, DDX3X, DDX5, DEXI, DHRS9, DLC1, DNAJA1, DNAJB14, DNAJB6, DNAJB9, DNAJC19, DUSP10, DUSP14, DUSP6, DYNLT3, DYNLT5, EGR1, EGR3, EHD1, EIF1AX, EIF1B, EIF3E, EIF4A3, EIF5, EIF5A, ELF1, ELL2, EMD, EMP3, ENPP3, ENSA, EPAS1, ERF, EXOSC8, FAH, FAM107B, FAM177A1, FCER1A, FDX1, FER, FERMT2, FOSB, FOSL2, FOXP1, FTH1, FUNDC2, FXYD5, GABPB1, GADD45B, GALC, GALNT6, GATA1, GATA2, GBE1, GCSAML, GLUL, GMPR, GNA15, GNPTAB, GPAT4, GPBP1, GPR65, GRAP2, H3-3B, HAMP, HAX1, HBP1, HBS1L, HDC, HEG1, HEXIM1, HEY1, HIF1A, HILPDA, HLTF, HMGN1, HNRNPA0, HNRNPA2B1, HNRNPA3, HNRNPH1, HNRNPH3, HNRNPK, HNRNPM, HNRNPU, HPGD, HPGDS, HS3ST1, HS6ST1, HSD17B12, HSD17B4, HSP90AB1, HSPA5, HSPA9, ICAM1, ID2, IDS, IFITM10, IL13, IL18R1, IL33R, IL4R, IL5RA, ILF2, ITM2A, ITM2C, JMJD6, JUNB, JUND, KDM6B, KIT, KLF6, KLRG1, KMT2E, KRT19, LAPTM4A, LAT, LAT2, LAX1, LEO1, LGALS12, LIF, LMNA, LMNB1, LMO4, LPCAT2, LRP4, LRRC70, LTC4S, LXN, LYST, MACIR, MAFF, MAGED2, MAOB, MAP3K8, MAPK6, MAPRE1, MAPRE3, MARCHF3, MAST4, MAT2A, MBOAT7, MCL1, MCTP1, MEIS2, METTL21A, MITF, MLF1, MLPH, MORF4L1, MORF4L2, MRPL32, MRPL33, MS4A2, MSRA, MTFR1L, MYADM, MYO5C, NDEL1, NDFIP2, NDRG2, NDST2, NEDD9, NFATC1, NFE2L2, NFE2L3, NFKB1, NFKB2, NFKBIA, NFKBIB, NFKBID, NFKBIZ, NICOL1, NINJ1, NME4, NMT2, NR4A1, NR4A2, NR4A3, NSMCE1, NTM, NTRK1, NXT1, OAZ2, OSBPL8, P2RX1, P2RY14, PAG1, PAK1, PALLD, PAPOLA, PBX1, PDCD4, PDCL3, PDE4A, PDLIM5, PEBP1, PHF20, PIGA, PIK3R6, PIM3, PKIG, PLAT, PLAUR, PLEKHF2, PLIN2, PLK3, PLPP1, PMP22, PNPLA8, POLR1F, POLR2K, PPP1CB, PPP1R15A, PPP1R15B, PPP3CA, PRDX1, PRDX6, PRG2, PRKAR1A, PRKCA, PRKX, PRNP, PROCR, PRPSAP2, PRXL2C, PTAFR, PTGS1, PTGS2, PTMA, RAB27B, RAB32, RAB34, RAB37, RALB, RARRES1, RASGEF1B, RASSF5, RBBP8, RBM39, RBM8A, RBMX, REL, RELB, RENBP, RGS1, RGS13, RGS2, RHBDD2, RHEX, RHOBTB3, RHOH, RILPL2, RNF145, RPL24, RPL34, RPL36AL, RPL37A, RPS4X, RPS6KA5, RTF2, SAMSN1, SBDS, SCIN, SDCBP, SEC22C, SELENOK, SELENOM, SERINC3, SERPINB1, SERPINB6, SERTAD1, SFPQ, SFT2D1, SGK1, SH3KBP1, SIGLEC8, SIK1, SKIL, SLC11A2, SLC18A2, SLC1A5, SLC26A2, SLC2A3, SLC43A3, SLC44A1, SLC45A3, SMIM3, SMYD3, SNX5, SOCS1, SOCS2, SOCS3, SOX4, SPART, SPATA13, SPECC1, SPINT2, SQSTM1, SRGN, SRSF2, SRSF3, SRSF5, SRSF6, SRSF7, ST13, STARD10, STK17B, STMN1, STX11, STX3, STXBP6, SVIP, SVOPL, SWAP70, SYAP1, SYPL1, SYTL2, SYTL3, TAF7, TANK, TCEAL4, TDRD3, TENT5A, TESPA1, TFG, TGIF1, TIMP3, TIPARP, TLE3, TMEM176B, TMEM233, TMEM255B, TMEM88, TMEM91, TNFAIP3, TNFRSF4, TNFRSF9, TNFSF10, TNIK, TP53BP2, TPM1, TPM4, TPSAB1, TPSB2, TPSG1, TRAPPC2B, TRIM63, TSC22D1, TSEN54, TSPAN4, TSPYL1, TSPYL2, TUBA1A, U2AF1, UBA7, UBB, USP53, UTS2, VAPA, VAT1, VEGFA, VIM, VMP1, VPS37B, VWA5A, WDR45B, YWHAE, YWHAZ, ZBTB32, ZFP36, ZNF331, ZNF48, ZNF511
Column: NIHMS1624031-supplement-1624031_Supp_Tab4.xlsx-Cluster_45-Basophil_Mast_2
Caption: SCN7A and glutamate receptor GRIA1 suggest alveolar fibroblasts are excitable cells with glutamatergic input (**Supplementary Table 4**)

Genes (1092): A1BG, ABCB6, ABCC3, ABCC4, ABCC5, ABHD16A, ABI1, ABI2, ABLIM1, ABLIM3, ABTB1, ACD, ACP1, ACRBP, ACSBG1, ACTB, ACTG1, ACTN1, ACTR10, ACTR3B, ACVR1, ADAM10, ADAM9, ADCY3, ADD3, ADI1, ADIPOR1, ADIRF, ADNP, AFAP1L2, AGBL5, AGPAT1, AGR2, AGR3, AHCTF1, AIG1, AKAP19, AKIRIN1, AKIRIN2, ALCAM, ALDH1A1, ALDOA, ALOX12, AMD1, AMFR, AMIGO2, ANAPC5, ANKRD10, ANKRD9, ANO6, ANXA7, AP1G1, AP1M2, AP1S1, AP1S2, AP2B1, AP2M1, AP2S1, APP, AQP10, AQP3, ARAP1, ARF1, ARF3, ARF4, ARF5, ARG2, ARHGAP10, ARHGAP18, ARHGAP21, ARHGAP45, ARHGAP6, ARHGDIB, ARL6IP5, ARL8B, ARMC3, ARMC7, ARMC8, ARMCX3, ARMCX6, ARPC1B, ARPC4, ARPC5, ARRB1, ARRDC3, ASAH1, ASAP1, ASAP2, ASB8, ASH2L, ATF4, ATG4D, ATG9A, ATL1, ATOSB, ATP1B1, ATP2A3, ATP2C1, ATP5MJ, ATP6V0C, ATP6V0E1, ATP6V1B2, ATP6V1E1, ATP9A, BAIAP2, BANK1, BBC3, BBLN, BCAP31, BCL2L1, BCR, BEND2, BET1, BEX3, BEX4, BICD2, BID, BIN2, BIRC2, BLOC1S6, BLVRB, BLZF1, BMP6, BNIP2, BNIP3, BNIP3L, BRD3, BRK1, BSDC1, BTK, C11orf21, C12orf75, C12orf76, C14orf119, C19orf33, C1QA, C1orf198, C20orf96, C2orf68, C6orf62, CA2, CAAP1, CABP5, CALCOCO1, CALD1, CALM1, CALM2, CALM3, CAMTA1, CAP1, CAPN1, CAPN2, CAPS, CAPSL, CAPZA2, CAPZB, CARD19, CARMIL1, CASP3, CAV2, CAVIN2, CBX3, CCDC170, CCDC28B, CCDC78, CCDC85B, CCDC92, CCL18, CCL5, CCM2, CCND3, CCNG1, CCNY, CCPG1, CD151, CD226, CD24, CD36, CD40, CD47, CD68, CD9, CD99, CDC42SE2, CDIP1, CDK17, CDK2AP1, CDK5RAP2, CDKN1A, CDKN2D, CDYL, CENPT, CERS2, CES1, CETN2, CFAP144, CFAP161, CFAP276, CFAP45, CFAP90, CGRRF1, CHD1L, CHLSN, CHMP6, CIBAR2, CIMAP1B, CIMAP3, CIMIP1, CKB, CLCN3, CLDN3, CLDN4, CLDN5, CLDN7, CLEC1B, CLIC1, CLIC4, CLINT1, CLTA, CLU, CMAS, CMIP, CMPK1, CMTM5, CMTM6, CNST, COMMD7, COPA, COQ4, CORO1B, CORO1C, CP, CPEB2, CRBN, CREG1, CRLS1, CRYL1, CTCF, CTDSP1, CTDSP2, CTDSPL, CTNNB1, CTNS, CTSA, CTTN, CXCL17, CYB5A, CYB5R1, CYB5R3, CYP4B1, CYREN, CYTH2, DAAM1, DAB2, DAP, DAPP1, DAZAP2, DBN1, DBNL, DCAF12, DCLRE1A, DCTN2, DEDD, DERA, DHRS3, DIAPH1, DLST, DMTN, DNAAF19, DNAJB2, DNAJB6, DNAJC15, DNM3, DNMT1, DOK1, DOK2, DPCD, DR1, DRAM1, DSE, DSTN, DUSP22, DUSP3, DYM, DYNLL1, DYNLRB2, E2F3, ECRG4, EFHC1, EFHC2, EFNB1, EGFL7, EGLN3, EHD1, EIF1B, EIF2AK1, EIF2B2, EIF4E, EIF4G2, EIF4G3, ELF1, ELF3, ELK3, ELOVL7, EMC3, EMP2, ENDOD1, ENKUR, EPB41, EPCAM, EPHX1, EPOR, ESAM, ETFA, F11R, F13A1, F2R, F2RL3, FABP4, FAH, FAM110A, FAM81B, FANK1, FARS2, FAXDC2, FBXL3, FBXO7, FBXO9, FBXW9, FERMT3, FGFR1OP2, FHL1, FHL2, FHL3, FHOD1, FKBP1A, FKBP8, FLI1, FLNA, FN3K, FNBP1L, FOLR1, FOXJ1, FOXO3, FRMD3, FRMD4B, FSTL1, FSTL4, FURIN, FXYD3, FYB1, G6PD, GABARAPL2, GADD45A, GALNT2, GAPDH, GAS2L1, GATA1, GATA2, GATAD2A, GCHFR, GCLM, GDE1, GET1, GFI1B, GGTA1, GK, GLA, GLUL, GMPR, GNA13, GNA15, GNAQ, GNAS, GNAZ, GNB5, GNG11, GP1BA, GP6, GP9, GPCPD1, GPD2, GPX1, GPX4, GRAP2, GRHL1, GRIPAP1, GRK5, GRTP1, GSAP, GSN, GSTA1, GSTO1, GSTP1, GTF2B, GTF2H5, GTF3C6, GTPBP2, GUCY1A1, GUCY1B1, H1-0, H1-2, H2AC6, H2AC8, H2AJ, H2BC12, H2BC21, H2BC5, H2BC9, H3-3B, H3C10, HACD4, HADH, HBA1, HBA2, HBB, HBP1, HBQ1, HDAC5, HDGF, HEMGN, HEXIM1, HEXIM2, HGD, HHEX, HIGD1A, HIPK2, HK1, HLA-E, HMG20B, HMGB1, HMGN1, HNRNPK, HNRNPUL2, HOATZ, HPCAL1, HSBP1, HSPB1, HTATIP2, HYI, ICAM2, ID1, IFRD1, IFT57, IGF1R, IGF2BP2, IGF2BP3, IGFBP2, IKBKG, IL6ST, ILK, INAFM2, INF2, ING3, ING4, INKA1, INKA2, INSIG1, IQGAP2, IRAG2, IRAK2, IRF9, IRX3, ISCA1, ITFG1, ITGA2B, ITGAM, ITGB1, ITGB3, ITGB5, ITM2B, ITPRID2, JAM3, JARID2, KAT6A, KATNB1, KCNA3, KCNE3, KCNK6, KCTD10, KDM3A, KIAA0513, KIF2A, KIFAP3, KIFC3, KLF3, KLF5, KLF9, KLHL12, KRT18, KRT19, KRT7, KRT8, LAMP1, LAMTOR1, LAPTM4B, LAT, LCN2, LDLRAP1, LEPROT, LGALS12, LGALS3, LGALSL, LIMS1, LIPA, LMO7, LMTK1, LPAR5, LRBA, LRCH4, LRP12, LRRFIP2, LRRIQ1, LSM1, LSM12, LSM14A, LSR, LTBP1, LURAP1L, LY6G5C, LY6G6F, LYL1, LYN, LYPLAL1, MACIR, MAD2L1BP, MADD, MAFG, MAGED2, MAGIX, MAP1LC3B, MAP2K3, MAP3K7CL, MAP4K2, MAP4K5, MAPRE2, MARCHF2, MARCHF6, MARK3, MAST4, MAVS, MAX, MBNL1, MBOAT1, MBP, MCEMP1, MCTP1, MCUR1, MDK, MEA1, MECP2, MEIS1, MEPCE, METTL22, MFAP3L, MFSD1, MGAT4B, MGLL, MGST1, MICALL2, MICU1, MIF4GD, MINDY1, MKRN1, MLH3, MMD, MMP24OS, MMRN1, MOB1A, MOB1B, MOB2, MOB3C, MORF4L1, MORN2, MPIG6B, MPL, MPP1, MPST, MS4A8, MSANTD3, MSN, MSRB3, MTFR1L, MTHFD2, MTRF1L, MTSS1, MTURN, MUC1, MXD1, MYCT1, MYH9, MYL12A, MYL6, MYL9, MYLK, MYO1C, MYZAP, N4BP2L1, NAA38, NAP1L1, NAP1L4, NCK2, NCKAP1, NCKIPSD, NCOA1, NCOA4, NDUFA5, NDUFA6, NDUFAF3, NDUFB4, NDUFB9, NDUFS4, NDUFS5, NEK7, NENF, NEXN, NFATC1, NFE2, NFIC, NHERF1, NLK, NOMO1, NQO2, NRBP1, NRDC, NRGN, NRROS, NSMCE3, NT5C3A, NT5M, NUPR1, NUTF2, OAZ1, ODC1, ORAI1, ORAI2, OSBPL2, OSBPL6, OST4, OSTF1, P2RX1, P2RY12, PACSIN2, PADI4, PAIP2, PARD3, PARK7, PARVB, PBX1, PCGF5, PCMT1, PCMTD1, PCNP, PCP2, PCSK6, PCYT1B, PDCD10, PDCL, PDE5A, PDGFA, PDGFC, PDK1, PDLIM1, PDLIM4, PDLIM7, PDZK1IP1, PEAR1, PECAM1, PEDS1, PERP, PF4, PF4V1, PGD, PGRMC1, PHF20L1, PHKB, PIERCE1, PIGR, PIK3CB, PIP, PIP4K2A, PIP4P1, PIP4P2, PKIG, PKM, PLA2G12A, PLEK, PLEKHO1, PLXDC2, PNKD, PNMA1, PNP, POC1B, POLR2E, PPBP, PPDPF, PPIF, PPM1A, PPP1R14A, PPP1R15A, PPP2R5A, PPP3CB, PPP3R1, PPP6R3, PRDX5, PRDX6, PRKAG2, PRKAR1A, PRKAR1B, PRKAR2B, PRKCB, PRKCD, PRMT3, PROS1, PRR7, PRUNE1, PSCA, PSMD11, PSTPIP2, PTCRA, PTGIR, PTGS1, PTK2, PTP4A2, PTPN12, PTPN18, PTPN9, PTPRA, PTPRJ, PTPRS, PTTG1IP, PVALB, PYCR2, PYGL, R3HDM4, RAB10, RAB11A, RAB11B, RAB13, RAB1A, RAB1B, RAB27B, RAB32, RAB37, RAB38, RAB4A, RAB6A, RAB6B, RAB8A, RABGAP1L, RAC1, RALB, RAP1A, RAP1B, RAP1GDS1, RAP2B, RARG, RASA3, RASGRP2, RBBP6, RBM17, RBM38, RBPMS2, RBX1, RDH11, RDX, RETREG2, RGCC, RGS10, RGS18, RGS6, RHEB, RHOBTB1, RHOF, RILP, RILPL1, RILPL2, RIOK3, RIT1, RMC1, RNF10, RNF11, RNF34, RNF8, ROPN1L, RPA1, RRAD, RSPH1, RSPH9, RSU1, RTN3, RTN4, RUFY1, RYBP, SAT1, SAV1, SAXO6, SCD, SCFD2, SCGB1A1, SCGB1C1, SCGB1C2, SCGB3A1, SCGB3A2, SCN1B, SDC4, SDHA, SEC14L1, SECISBP2, SELENOT, SELP, SEMA4D, SEPTIN4, SEPTIN6, SERF2, SERINC3, SERPINB1, SERPINB6, SERPINE2, SESTD1, SF3A1, SFTPB, SFTPC, SGMS1, SH2B2, SH3BGRL, SH3BGRL2, SH3BGRL3, SH3TC2, SHOC2, SIAE, SIAH2, SKAP2, SKP1, SLA2, SLBP, SLC10A3, SLC25A17, SLC2A3, SLC30A5, SLC34A2, SLC35E1, SLC37A1, SLC38A12, SLC39A3, SLC40A1, SLC44A1, SLC44A2, SLC44A4, SLC50A1, SLC6A4, SLC6A6, SLC71A1, SLMAP, SLPI, SMAD2, SMIM1, SMIM10L1, SMIM22, SMIM3, SMIM30, SMIM5, SMOX, SMS, SMYD2, SNAP23, SNAP29, SNCA, SNN, SNTN, SNX3, SNX9, SORT1, SPARC, SPART, SPHK1, SPIN2B, SPINT2, SPMIP6, SPNS1, SPNS3, SPOCD1, SPTSSA, SQSTM1, SRC, SRSF6, SRSF8, SSBP2, SSX2IP, ST3GAL3, STAM, STARD3NL, STK40, STMP1, STOM, STON2, STRAP, STRN4, STX11, STX7, STXBP2, STXBP3, SUMF1, SUPT4H1, SUSD3, SVIP, SWI5, SYMPK, SYTL4, TACC3, TACSTD2, TAGLN2, TAL1, TALDO1, TANGO2, TAOK3, TBC1D15, TBC1D20, TBC1D23, TBC1D9B, TBPL1, TBXA2R, TBXAS1, TC2N, TCEA1, TCEAL8, TCEAL9, TCTA, TDRP, TECPR2, TERF2IP, TEX2, TEX9, TFPI, TGFB1, TGFB1I1, THAP11, THBS1, TIPE1, TJP2, TLK1, TLN1, TM2D2, TM4SF1, TM6SF1, TMBIM1, TMC5, TMCC2, TMEM106C, TMEM120B, TMEM140, TMEM164, TMEM17, TMEM185A, TMEM190, TMEM219, TMEM248, TMEM39B, TMEM40, TMEM50A, TMEM60, TMEM64, TMEM70, TMEM91, TMOD3, TMSB4X, TNFAIP8, TNFSF4, TNIK, TNNC2, TNS1, TNS3, TOLLIP, TOP1, TPM1, TPM3, TPM4, TPP2, TPPP3, TPST2, TRAPPC1, TRAPPC12, TRAPPC2, TRAPPC3L, TRAPPC5, TRAPPC9, TREML1, TRIM58, TRIM8, TRUB2, TSC22D1, TSC22D4, TSPAN1, TSPAN13, TSPAN18, TSPAN2, TSPAN33, TSPAN9, TST, TTC33, TTC39B, TUBA1B, TUBA1C, TUBA4A, TUBA8, TUBB1, TUBB4B, TWF2, TWSG1, TXNL4B, TXNRD1, UBA7, UBAC2, UBAP1, UBASH3B, UBE2A, UBE2E3, UBE2F, UBE2G1, UBE2H, UBE2J1, UBE2O, UBL4A, UBN1, UBXN11, UBXN2A, UBXN6, UGP2, UIMC1, UNC13D, UNC45A, UQCR11, UQCRH, USF2, USP10, USP12, UXS1, VAMP7, VAPA, VAPB, VASP, VCF1, VCL, VDAC3, VGLL4, VPS28, VPS37A, VPS37B, VPS41, VSIR, VTI1B, WBP1L, WBP2, WDR1, WDR13, WDR44, WFDC2, WHR1, WIPF1, WIPI1, WRNIP1, WWC1, XPNPEP1, XPO7, XPR1, YBX3, YIF1B, YIPF3, YPEL5, YWHAE, YWHAG, YWHAH, YWHAQ, YWHAZ, ZC3H7A, ZCCHC17, ZFAND2A, ZFAND2B, ZFAND3, ZFAND6, ZFYVE21, ZGLP1, ZMYND10, ZNF185, ZNF24, ZNF367, ZNF580, ZNF664, ZNF672, ZNF688, ZSWIM7, ZYX
Column: NIHMS1624031-supplement-1624031_Supp_Tab4.xlsx-Cluster_46-Platelet_Megakaryocyte
Caption: SCN7A and glutamate receptor GRIA1 suggest alveolar fibroblasts are excitable cells with glutamatergic input (**Supplementary Table 4**)

Paper: PMC7704697 (part 25 of 30)
